Paper: PMC9868758
Source: Rummagene, which extracts columns of genes from supplementary tables. Genes are given as human symbols even where the study used another organism, and not in the table's order.

Column: fmicb-13-1084257.nxml--Unnamed_0
Caption: target genes using the 2−∆∆Ct method. The primers used for qPCR are listed in **Table 1**  Sequences of primers for qPCRTNF-αIL-6IL-1βZO-1OccludinClaudin-1NQO1EGR1GDF15TNFSF4UBDACTB
Genes (8): ACTB, EGR1, GDF15, IL6, NQO1, TJP1, TNFSF4, UBD
